Paper: PMC4838829
Gene lists read by software from the paper's tables and supplementary files (Rummagene). Names were converted to human gene symbols, whatever the organism studied; row order is not kept.

Column: srep24718.nxml--Candidate_genes
Caption: significant loci on nine chromosomes (Table 1) and 12 suggestive regions on nine chromosomes (**Table 2**)  Summary of suggestive loci for fatty acid metabolic indices in five pig populationsPAMPBX1SCN8AHSDL1AADACL3TBC1D1DGAT2
Genes (7): HSDL1, AADACL3, PAM, TBC1D1, PBX1, SCN8A, DGAT2
